Source: Rummagene, which extracts columns of genes from supplementary tables. Genes are given as human symbols even where the study used another organism, and not in the table's order.

Genes (10): MGAT3, CDK5RAP3, NDUFS3, ZNF438, ARPC1A, UBE4A, RUNX3, KBTBD4, TRAF3IP2, ISYNA1
Column: btu571.nxml--Ensembl_ID; btu571.nxml--HGNC_symbol
Caption: established association to T1D but have been highlighted for other immune-modulated diseases in ImmunoBase (**Table 1**)  Genes with significant gene prioritization statistics identified from enriched gene sets not overlapping known T1D susceptibility lociTRAF3IP2ZNF438UBE4ACDK5RAP3ISYNA1MGAT3RUNX3ARPC1ANDUFS3KBTBD4

Paper: PMC4296156
